Gene lists read by software from the paper's tables and supplementary files (Rummagene). Names were converted to human gene symbols, whatever the organism studied; row order is not kept.

Genes (8): ABL1 EGFR KRAS NF1 NOTCH1 PBRM1 PIK3CA TP53
Column: 41598_2023_Article_33096.nxml--Gene
Caption: genes converged into the seven oncogenic pathways as follows; RTK-RAS-PI3K (59.5%), p53 (54.8%), PI3K/mTOR (**2**)  Most frequent somatic mutations in the study population (n = 42)ABL1MissenseEGFRKRASmTORNF1FrameshiftNOTCH1INDELPIK3CAPBRM1TP53

Paper: PMC10126102
